Paper: PMC8082463
Source: Rummagene, which extracts columns of genes from supplementary tables. Genes are given as human symbols even where the study used another organism, and not in the table's order.

Column: Table_3.csv--T1D-associated_antigens
Caption: and especially with enteroviruses (EVs), such as Coxsackievirus B1 and B4 (CVB1 and CVB4; **Table S1**)  Click here for additional data file
Genes (41): ABCC8, AMPH, AP3B2, C1QL1, C1QL4, CADPS, CADPS2, CHGA, CHGB, CPE, DLK1, ESRRG, FAM171B, GPR119, HSFY1, IAPP, IGF2BP3, INA, ISL1, JAKMIP2, JAKMIP3, KCNK16, KIF1A, MYO3A, NEUROD1, NPC1L1, PCSK1, PCSK2, PDX1, PEG10, PIK3R1, PIK3R3, PNMA2, PRPH, RTN1, SCG3, SCG5, ST18, SYP, UBE2QL1, UCN3
